Paper: PMC12835178
Gene lists read by software from the paper's tables and supplementary files (Rummagene). Names were converted to human gene symbols, whatever the organism studied; row order is not kept.

Column: 41598_2025_Article_33469.nxml-Table_2-Benchmark
Genes (6): ATP5PF, F10, F5, F7, F8, F9
